Source: Rummagene, which extracts columns of genes from supplementary tables. Genes are given as human symbols even where the study used another organism, and not in the table's order.

Genes (5): ELF3, TRNT1, PRR9, PRR7, CCL4
Column: DataSheet6.xlsx-Primer_list-Unnamed_1

Paper: PMC11570267
